Paper: PMC3255248
Source: Rummagene, which extracts columns of genes from supplementary tables. Genes are given as human symbols even where the study used another organism, and not in the table's order.

Column: bcj201129a.nxml--Tyrosine_kinase
Caption: weak inhibition of ABL and FLT3 with 45- and 90-fold selectivity for JAK2, respectively (**Table 2**)  Tyrosine kinase selectivity profile of NS-018JAK2FYNSRCYESLYNaFGRLCKHCKABLFLT3CSKEGFREPHB4FGFR1IGF1RITKKDRMETPDGFRaRETTIE2TYRO3ZAP70
Genes (19): TEK FLT3 SRC JAK2 EGFR FGFR1 ZAP70 HCK FYN EPHB4 TYRO3 IGF1R FGR CSK RET LCK ITK MET KDR
